Paper: PMC2859693
Source: Rummagene, which extracts columns of genes from supplementary tables. Genes are given as human symbols even where the study used another organism, and not in the table's order.

Column: v1.xml-TABLE_1-Receptor
Genes (5): S1PR1, S1PR2, S1PR3, S1PR4, S1PR5
